Paper: PMC5061735
Gene lists read by software from the paper's tables and supplementary files (Rummagene). Names were converted to human gene symbols, whatever the organism studied; row order is not kept.

Column: fnmol-09-00092.nxml--Gene
Caption: Table **6**  Percentage of patients carrying potentially pathogenic variants in ALS associated genes (missense, splicing, small Indels only) (American: Couthouis et al., 2014; Irish: Kenna et al., 2013; Italian: Chiò et al., 2012; British: Morgan et al., 2015)SOD1ALS2SETXSPG11FUSVAPBANGTARDBPFIG4OPTNATXN2VCPCHMP2BC9orf72-RepeatAPEX1ATXN1CCSDAODCTN1DPP6FGGYGLE1GRNHEXAHFEITPR2KIFAP3LIFNAIPNEFHPON1PON2PON3RNF19ASLC1A2SPASTUNC13AVEGFAVPS54
Genes (39): CHMP2B, GRN, LIF, APEX1, ATXN2, VEGFA, SPG11, DCTN1, SETX, SOD1, PON2, VPS54, ANG, VAPB, SPAST, UNC13A, RNF19A, DPP6, NAIP, TARDBP, KIFAP3, ATXN1, HFE, PON3, DAO, ITPR2, HEXA, CCS, FGGY, FIG4, SLC1A2, FUS, C9orf72, NEFH, ALS2, OPTN, PON1, VCP, GLE1

Column: fnmol-09-00092.nxml--Genetic_subtype
Genes (12): OPTN, SPG11, ANG, TARDBP, C9orf72, VAPB, FIG4, SOD1, SETX, FUS, ALS2, CHMP2B
